Paper: PMC3085954
Gene lists read by software from the paper's tables and supplementary files (Rummagene). Names were converted to human gene symbols, whatever the organism studied; row order is not kept.

Column: v1.xml-Table_1-Transporter_s
Genes (7): ABCC2, ABCA1, ABCC6, ABCB7, ABCD1, ABCA4, CFTR

Column: v1.xml-Table_2-Transporter
Genes (44): TAP2, ABCG8, ABCA3, ABCC4, ABCD4, ABCD2, ABCD1, ABCB11, ABCB1, TAP1, ABCC5, ABCA4, ABCB4, ABCB6, ABCA12, ABCA10, ABCG4, ABCA6, ABCA5, ABCB10, ABCG2, ABCB7, CFTR, ABCC12, ABCC3, ABCA7, ABCG1, ABCC11, ABCB8, ABCD3, ABCC6, ABCC10, ABCB9, ABCC1, ABCA1, ABCC8, ABCA8, ABCC2, ABCA9, ABCC9, ABCA2, ABCB5, ABCG5, ABCA13
